Paper: PMC6972524
Source: Rummagene, which extracts columns of genes from supplementary tables. Genes are given as human symbols even where the study used another organism, and not in the table's order.

Column: CGE-97-39.nxml--Unnamed_0
Caption: Germline SDHx mutations have been associated with neoplasms other than PGL/ PCC, such as RCC,**1**  Phenotypic features of SDHx mutation carriersSDHASDHBSDHCSDHDSDHAF2
Genes (5): SDHA, SDHAF2, SDHB, SDHC, SDHD
